Paper: PMC2832852
Source: Rummagene, which extracts columns of genes from supplementary tables. Genes are given as human symbols even where the study used another organism, and not in the table's order.

Column: v1.xml-Table_2-Gene_Nearestgene
Genes (8): ADAM19, ADGRG6, FAM13A, HHIP, HTR4, OCA2, PID1, PTCH1
